Source: Rummagene, which extracts columns of genes from supplementary tables. Genes are given as human symbols even where the study used another organism, and not in the table's order.

Genes (13): COL1A2, WNT9A, WNT3A, WNT16, RPL19, DCN, SCX, WNT11, TNMD, COL2A1, GAPDH, WNT5A, WNT7A
Column: mmc1.pdf-0-Table_1

Paper: PMC10950576
